Source: Rummagene, which extracts columns of genes from supplementary tables. Genes are given as human symbols even where the study used another organism, and not in the table's order.

Genes (25): ARNT, ASIP, CALR, CCND1, EBF1, HERC2, IRF4, MC1R, MDM2, MMP1, MTAP, MX2, NID1, OCA2, PARP1, PIGU, PLA2G6, RAD23A, RNF220, SLC45A2, TEX26, TP53, TYR, VDR, WSCD2
Column: hmg-2020-ez-00182_law_supplementary_table_clean_ddaa222.xlsx-Supplementary_Table_1-Unnamed_3
Caption: variants that were significant after multiple testing correction (17,18). These findings are summarized in **Supplementary Material, Table S1**  Click here for additional data file

Paper: PMC7788289
